Paper: PMC11892005
Source: Rummagene, which extracts columns of genes from supplementary tables. Genes are given as human symbols even where the study used another organism, and not in the table's order.

Column: pwae030_suppl_supplementary_figures_s1-s70_tables_s1.pdf-71-Unnamed_0
Genes (6): IL22RA1, IL20RA, IL20RB, GFRA2, NPPB, IL31RA
